Paper: PMC6416164
Source: Rummagene, which extracts columns of genes from supplementary tables. Genes are given as human symbols even where the study used another organism, and not in the table's order.

Column: fimmu-10-00375.nxml--Targets
Caption: of OC formation by targeting Rho GTPases, DCSTAMP, CSTK, and the RANKL-receptor inhibitor LGR4 (**Table 2**)  MiRNAs involved in the late phase of OC generationCTGFRHOALGR4DCSTAMPFOS MMP2RAB27APRKCACTSK
Genes (7): RAB27A, PRKCA, DCSTAMP, CTSK, RHOA, LGR4, CCN2
